Paper: PMC8803959
Gene lists read by software from the paper's tables and supplementary files (Rummagene). Names were converted to human gene symbols, whatever the organism studied; row order is not kept.

Column: 41598_2022_5769_MOESM1_ESM.docx-0-Biomarker
Caption: During 30-day follow-up no significant change in medication was observed in both groups (Table **S1**)  Supplementary Information
Genes (7): FABP3, NPPB, ESM1, IGFBP7, DKK3, FGF23, BMP10
